Paper: PMC6959288
Gene lists read by software from the paper's tables and supplementary files (Rummagene). Names were converted to human gene symbols, whatever the organism studied; row order is not kept.

Column: 41598_2019_57089_MOESM2_ESM.xlsx-Supp_Table_3-Supplimentary_Table_3_-_List_of_activated_Inhibited_transcription_factors_at_3_hours_after_treatment_in_monocyte-derived_macrophage
Caption: Supplementary Information 2
Genes (11): FOXO3, HIC1, HIF1A, IRF1, IRF4, IRF7, NFAT5, REL, SPI1, STAT1, STAT4

Column: 41598_2019_57089_MOESM2_ESM.xlsx-Supp_Table_4-Supplimentary_Table_4_-_Activated_Inhibited_transcription_factors_at_18_hours_after_treatment_in_Monocyte-Derived_Macrophage
Caption: Supplementary Information 2
Genes (13): ATF4, CDKN2A, E2F1, EGR1, GATA3, HIF1A, IRF1, IRF4, PRDM1, RBL1, STAT1, STAT4, TP63
